Paper: PMC6173309
Gene lists read by software from the paper's tables and supplementary files (Rummagene). Names were converted to human gene symbols, whatever the organism studied; row order is not kept.

Column: NIHMS78948-supplement-Supplementary_Tables.xlsx-S1_protein_infomation-Table_S1_-_Sequence_information_for_Proteins
Caption: extended DNA binding domains (eDBDs) and 46 full-length (FL) constructs (Extended Data Fig. 1h; **Supplementary Table 1**)
Genes (434): ALX3 ARGFX ARNT2 ARX ASCL1 ASCL2 ATF2 ATF3 ATF4 ATF6 ATF6B ATOH1 ATOH7 BACH2 BARHL1 BAZ2B BBX BCL11B BCL6 BCL6B BHLHA15 BHLHE22 BHLHE23 BHLHE40 BMAL2 BSX CDC5L CDX1 CDX4 CEBPB CEBPE CERS6 CLOCK CREB1 CREB3L1 CREB3L4 CREB5 CREM CTCF CUX1 CUX2 DBX2 DEAF1 DLX1 DLX2 DLX4 DLX5 DLX6 DMBX1 DMRT3 DMRTA1 DRGX DUXA E2F4 E2F7 E2F8 EBF2 EGR1 EGR2 EGR3 EGR4 ELF1 ELF2 ELF4 ELF5 ELK1 ELK3 EN1 EN2 EOMES ERG ESR2 ESRRA ESRRB ESRRG ESX1 ETS1 ETV1 ETV2 ETV4 ETV5 ETV7 EVX1 EVX2 FEV FIGLA FLI1 FOS FOSB FOSL1 FOXA2 FOXB1 FOXC2 FOXD2 FOXD3 FOXD4L5 FOXE1 FOXI1 FOXI2 FOXJ2 FOXK1 FOXK2 FOXO1 FOXO3 FOXO4 FOXO6 FOXP2 FOXP3 FOXQ1 GATA2 GATA3 GATA4 GATA5 GATA6 GCM1 GCM2 GFI1 GFI1B GLI2 GLI3 GLIS1 GLIS3 GMEB1 GMEB2 GRHL1 GSC GSC2 GSX1 GSX2 HELT HES2 HES5 HEY2 HHEX HIC1 HMBOX1 HMX1 HMX3 HOXA10 HOXA11 HOXA13 HOXA2 HOXA4 HOXA6 HOXA7 HOXA9 HOXB13 HOXB4 HOXB5 HOXB7 HOXB9 HOXC10 HOXC11 HOXD1 HOXD10 HOXD12 HOXD13 HOXD3 HOXD4 HOXD9 HSF1 HSF2 HSF4 HSF5 HSFY1 HSFY2 IRF3 IRF7 IRF8 IRX1 IRX5 ISL1 ISX JUNB JUND KLF10 KLF11 KLF12 KLF13 KLF14 KLF15 KLF16 KLF2 KLF3 KLF4 LBX2 LEF1 LHX1 LHX5 LHX9 LINGO4 LMX1A LMX1B MAF MAFA MAFF MAFG MAX MEIS2 MEIS3 MESP2 MGA MIXL1 MLX MNX1 MSC MSX1 MSX2 MTF1 MYBL1 MYBL2 MYCN MYF6 MYOG NANOG NCOA3 NEUROG1 NEUROG2 NFAT5 NFATC1 NFATC2 NFATC3 NFATC4 NFE2 NFKB2 NHLH1 NKX2-3 NKX2-4 NKX6-2 NPAS1 NPAS2 NPAS4 NR1D1 NR1D2 NR1I2 NR2C1 NR2F1 NR2F6 NR3C1 NR3C2 NR4A1 NR4A2 NR4A3 NR5A2 NR6A1 NRL OLIG1 OLIG2 OLIG3 ONECUT1 ONECUT2 ONECUT3 OSR1 OSR2 OTX1 OTX2 OVOL1 OVOL2 PATZ1 PAX1 PAX2 PAX5 PAX7 PAX8 PAX9 PBX1 PBX2 PDX1 PHOX2A PHOX2B PITX1 PITX2 PITX3 PKNOX1 PKNOX2 POU1F1 POU2F2 POU2F3 POU3F2 POU3F4 POU4F1 POU4F2 POU4F3 PPARD PRDM1 PRDM4 PROP1 PROX1 PROX2 PRRX1 PTF1A RARA RARG RAX RBPJ RFX1 RFX2 RFX3 RFX4 RFX5 RFX7 RHOXF1 RORA RORB RUNX2 RUNX3 RXRA SCRT1 SCRT2 SCX SHOX SIM1 SIX4 SIX6 SKOR2 SMAD5 SNAI1 SNAI2 SNAI3 SOHLH2 SOX10 SOX11 SOX12 SOX14 SOX15 SOX18 SOX2 SOX3 SOX30 SOX4 SOX7 SOX8 SOX9 SP3 SP8 SP9 SPIB SREBF1 SREBF2 SRF TBX2 TBX20 TBX21 TBX3 TBX4 TBXT TCF12 TCF15 TCF21 TCF23 TCF4 TCF7 TFAP2B TFAP2C TFAP4 TFCP2 TFCP2L1 TFE3 TFEB TFEC TGIF2 TGIF2LX TGIF2LY THRB TLX2 TP63 TP73 UBP1 USF1 USF2 USF3 VAX1 VAX2 VENTX VSX1 VSX2 XBP1 YBX1 YY1 YY2 ZBP1 ZBTB12 ZBTB14 ZBTB18 ZBTB2 ZBTB20 ZBTB24 ZBTB26 ZBTB33 ZBTB34 ZBTB37 ZBTB43 ZBTB46 ZBTB7A ZBTB7B ZBTB9 ZFP41 ZFP42 ZGLP1 ZIC1 ZIC3 ZIC4 ZNF140 ZNF143 ZNF174 ZNF282 ZNF32 ZNF410 ZNF436 ZNF444 ZNF501 ZNF524 ZNF580 ZNF581 ZNF597 ZNF660 ZNF684 ZNF70 ZNF704 ZNF713 ZNF740 ZNF75A ZNF771 ZNF784 ZNF787 ZNF821 ZSCAN1 ZSCAN16 ZSCAN23 ZSCAN26 ZSCAN29 ZSCAN31 ZSCAN4 ZSCAN9

Column: NIHMS78948-supplement-Supplementary_Tables.xlsx-S1_protein_infomation-Unnamed_1
Caption: extended DNA binding domains (eDBDs) and 46 full-length (FL) constructs (Extended Data Fig. 1h; **Supplementary Table 1**)
Genes (438): ALX1 ALX3 ARGFX ARNT2 ARX ASCL1 ASCL2 ATF2 ATF3 ATF4 ATF6 ATF6B ATOH1 ATOH7 BACH2 BARHL1 BAZ2B BBX BCL11B BCL6 BCL6B BHLHA15 BHLHE22 BHLHE23 BHLHE40 BMAL2 BSX CDC5L CDX1 CDX4 CEBPB CEBPE CERS6 CLOCK CREB1 CREB3L1 CREB3L4 CREB5 CREM CTCF CUX1 CUX2 DBX2 DEAF1 DLX1 DLX2 DLX4 DLX5 DLX6 DMBX1 DMRT3 DMRTA1 DRGX DUXA E2F4 E2F7 E2F8 EBF2 EGR1 EGR2 EGR3 EGR4 ELF1 ELF2 ELF4 ELF5 ELK1 ELK3 EN1 EN2 EOMES ERG ESR2 ESRRA ESRRB ESRRG ESX1 ETS1 ETV1 ETV2 ETV4 ETV5 ETV7 EVX1 EVX2 FEV FIGLA FLI1 FOS FOSB FOSL1 FOXA2 FOXB1 FOXC2 FOXD2 FOXD3 FOXD4L5 FOXD4L6 FOXE1 FOXI1 FOXI2 FOXJ2 FOXK1 FOXK2 FOXO1 FOXO3 FOXO4 FOXO6 FOXP2 FOXP3 FOXQ1 GATA2 GATA3 GATA4 GATA5 GATA6 GCM1 GCM2 GFI1 GFI1B GLI2 GLI3 GLIS1 GLIS3 GMEB1 GMEB2 GRHL1 GSC GSC2 GSX1 GSX2 HELT HES2 HES5 HEY2 HHEX HIC1 HMBOX1 HMX1 HMX3 HOXA10 HOXA11 HOXA13 HOXA2 HOXA4 HOXA6 HOXA7 HOXA9 HOXB13 HOXB4 HOXB5 HOXB7 HOXB9 HOXC10 HOXC11 HOXD1 HOXD10 HOXD12 HOXD13 HOXD3 HOXD4 HOXD9 HSF1 HSF2 HSF4 HSF5 HSFY1 HSFY2 IRF3 IRF7 IRF8 IRX1 IRX5 ISL1 ISX JDP2 JUNB JUND KLF10 KLF11 KLF12 KLF13 KLF14 KLF15 KLF16 KLF2 KLF3 KLF4 LBX2 LEF1 LHX1 LHX5 LHX9 LINGO4 LMX1A LMX1B MAF MAFA MAFF MAFG MAX MEIS2 MEIS3 MESP2 MGA MIXL1 MLX MNX1 MSC MSX1 MSX2 MTF1 MYBL1 MYBL2 MYCN MYF6 MYOG NANOG NCOA3 NEUROG1 NEUROG2 NFAT5 NFATC1 NFATC2 NFATC3 NFATC4 NFE2 NFKB2 NHLH1 NKX2-3 NKX2-4 NKX6-2 NPAS1 NPAS2 NPAS4 NR1D1 NR1D2 NR1I2 NR2C1 NR2F1 NR2F6 NR3C1 NR3C2 NR4A1 NR4A2 NR4A3 NR5A2 NR6A1 NRL OLIG1 OLIG2 OLIG3 ONECUT1 ONECUT2 ONECUT3 OSR1 OSR2 OTX1 OTX2 OVOL1 OVOL2 PATZ1 PAX1 PAX2 PAX5 PAX7 PAX8 PAX9 PBX1 PBX2 PDX1 PHOX2A PHOX2B PITX1 PITX2 PITX3 PKNOX1 PKNOX2 POU1F1 POU2F2 POU2F3 POU3F2 POU3F4 POU4F1 POU4F2 POU4F3 PPARD PRDM1 PRDM4 PROP1 PROX1 PROX2 PRRX1 PTF1A RARA RARG RAX RBPJ RFX1 RFX2 RFX3 RFX4 RFX5 RFX7 RHOXF1 RORA RORB RUNX2 RUNX3 RXRA RXRB SCRT1 SCRT2 SCX SHOX SIM1 SIX4 SIX6 SKOR2 SMAD5 SNAI1 SNAI2 SNAI3 SOHLH2 SOX10 SOX11 SOX12 SOX14 SOX15 SOX18 SOX2 SOX3 SOX30 SOX4 SOX7 SOX8 SOX9 SP3 SP8 SP9 SPIB SREBF1 SREBF2 SRF TBX2 TBX20 TBX21 TBX3 TBX4 TBXT TCF12 TCF15 TCF21 TCF23 TCF4 TCF7 TFAP2B TFAP2C TFAP4 TFCP2 TFCP2L1 TFE3 TFEB TFEC TGIF2 TGIF2LX TGIF2LY THRB TLX2 TP63 TP73 UBP1 USF1 USF2 USF3 VAX1 VAX2 VENTX VSX1 VSX2 XBP1 YBX1 YY1 YY2 ZBP1 ZBTB12 ZBTB14 ZBTB18 ZBTB2 ZBTB20 ZBTB24 ZBTB26 ZBTB33 ZBTB34 ZBTB37 ZBTB43 ZBTB46 ZBTB7A ZBTB7B ZBTB9 ZFP41 ZFP42 ZGLP1 ZIC1 ZIC3 ZIC4 ZNF140 ZNF143 ZNF174 ZNF282 ZNF32 ZNF410 ZNF436 ZNF444 ZNF501 ZNF524 ZNF580 ZNF581 ZNF597 ZNF660 ZNF684 ZNF70 ZNF704 ZNF713 ZNF740 ZNF75A ZNF771 ZNF784 ZNF787 ZNF821 ZSCAN1 ZSCAN16 ZSCAN23 ZSCAN26 ZSCAN29 ZSCAN31 ZSCAN4 ZSCAN9

Column: NIHMS78948-supplement-Supplementary_Tables.xlsx-S1_protein_infomation-Unnamed_2
Caption: extended DNA binding domains (eDBDs) and 46 full-length (FL) constructs (Extended Data Fig. 1h; **Supplementary Table 1**)
Genes (428): ALX1 ALX3 ARGFX ARNT2 ARX ASCL1 ASCL2 ATF2 ATF3 ATF4 ATF6 ATF6B ATOH1 ATOH7 BACH2 BARHL1 BAZ2B BBX BCL11B BCL6 BCL6B BHLHA15 BHLHE22 BHLHE23 BHLHE40 BMAL2 BSX CDC5L CDX1 CDX4 CEBPB CEBPE CERS6 CLOCK CREB1 CREB3L1 CREB3L4 CREB5 CREM CTCF CUX1 CUX2 DBX2 DEAF1 DLX1 DLX2 DLX4 DLX5 DLX6 DMBX1 DMRT3 DMRTA1 DRGX E2F4 E2F7 E2F8 EBF2 EGR1 EGR2 EGR3 EGR4 ELF1 ELF2 ELF4 ELF5 ELK1 ELK3 EN1 EN2 EOMES ERG ESR2 ESRRA ESRRB ESRRG ESX1 ETS1 ETV1 ETV2 ETV4 ETV5 ETV7 EVX1 EVX2 FEV FIGLA FLI1 FOS FOSB FOSL1 FOXA2 FOXB1 FOXC2 FOXD2 FOXD3 FOXD4L5 FOXE1 FOXI1 FOXI2 FOXJ2 FOXK1 FOXK2 FOXO1 FOXO3 FOXO4 FOXO6 FOXP2 FOXP3 FOXQ1 GATA2 GATA3 GATA4 GATA5 GATA6 GCM1 GCM2 GFI1 GFI1B GLI2 GLI3 GLIS1 GLIS3 GMEB1 GMEB2 GRHL1 GSC GSC2 GSX1 GSX2 HELT HES2 HES5 HEY2 HHEX HIC1 HMBOX1 HMX1 HMX3 HOXA11 HOXA13 HOXA2 HOXA4 HOXA6 HOXA7 HOXA9 HOXB13 HOXB4 HOXB5 HOXB9 HOXC10 HOXC11 HOXD1 HOXD10 HOXD12 HOXD13 HOXD3 HOXD4 HOXD9 HSF1 HSF2 HSF4 HSF5 HSFY1 HSFY2 IRF3 IRF7 IRF8 IRX1 IRX5 ISL1 ISX JDP2 JUNB JUND KLF10 KLF11 KLF12 KLF13 KLF15 KLF16 KLF2 KLF3 KLF4 LBX2 LEF1 LHX5 LHX9 LINGO4 LMX1A LMX1B MAF MAFA MAFF MAFG MAX MEIS2 MEIS3 MESP2 MGA MIXL1 MLX MNX1 MSC MSX1 MSX2 MTF1 MYBL1 MYBL2 MYCN MYF6 MYOG NANOG NCOA3 NEUROG1 NEUROG2 NFAT5 NFATC1 NFATC2 NFATC3 NFATC4 NFE2 NFKB2 NHLH1 NKX2-3 NKX2-4 NKX6-2 NPAS1 NPAS2 NPAS4 NR1D1 NR1D2 NR1I2 NR2C1 NR2F1 NR2F6 NR3C1 NR3C2 NR4A1 NR4A2 NR4A3 NR5A2 NR6A1 NRL OLIG1 OLIG2 OLIG3 ONECUT1 ONECUT2 ONECUT3 OSR1 OSR2 OTX1 OTX2 OVOL1 OVOL2 PATZ1 PAX1 PAX2 PAX5 PAX7 PAX8 PAX9 PBX1 PBX2 PDX1 PHOX2A PHOX2B PITX1 PITX2 PITX3 PKNOX1 PKNOX2 POU1F1 POU2F2 POU2F3 POU3F2 POU3F4 POU4F1 POU4F2 POU4F3 PPARD PRDM1 PRDM4 PROP1 PROX1 PROX2 PRRX1 PTF1A RARA RARG RAX RBPJ RFX1 RFX2 RFX3 RFX4 RFX5 RFX7 RHOXF1 RORA RORB RUNX2 RUNX3 RXRA SCRT2 SHOX SIM1 SIX4 SIX6 SKOR2 SMAD5 SNAI1 SNAI2 SNAI3 SOHLH2 SOX10 SOX11 SOX12 SOX14 SOX15 SOX18 SOX2 SOX3 SOX30 SOX4 SOX7 SOX8 SOX9 SP3 SP8 SP9 SREBF1 SREBF2 SRF TBX2 TBX20 TBX21 TBX3 TBX4 TBXT TCF12 TCF15 TCF21 TCF23 TCF4 TCF7 TFAP2B TFAP2C TFAP4 TFCP2 TFCP2L1 TFE3 TFEB TFEC TGIF2 TGIF2LX TGIF2LY THRB TLX2 TP63 TP73 UBP1 USF1 USF2 USF3 VAX1 VAX2 VENTX VSX1 VSX2 XBP1 YBX1 YY1 YY2 ZBP1 ZBTB12 ZBTB14 ZBTB18 ZBTB2 ZBTB20 ZBTB24 ZBTB26 ZBTB33 ZBTB34 ZBTB37 ZBTB43 ZBTB46 ZBTB7A ZBTB7B ZBTB9 ZFP41 ZFP42 ZGLP1 ZIC1 ZIC3 ZIC4 ZNF140 ZNF143 ZNF174 ZNF282 ZNF32 ZNF410 ZNF436 ZNF444 ZNF501 ZNF524 ZNF580 ZNF581 ZNF597 ZNF660 ZNF684 ZNF70 ZNF704 ZNF713 ZNF740 ZNF75A ZNF771 ZNF784 ZNF787 ZNF821 ZSCAN1 ZSCAN16 ZSCAN23 ZSCAN26 ZSCAN29 ZSCAN31 ZSCAN4 ZSCAN9

Column: NIHMS78948-supplement-Supplementary_Tables.xlsx-S3_E-MI_diagonals-Unnamed_2; NIHMS78948-supplement-Supplementary_Tables.xlsx-S5_Classification_of_TFs-Unnamed_1
Caption: extended DNA binding domains (eDBDs) and 46 full-length (FL) constructs (Extended Data Fig. 1h; **Supplementary Table 1**)
Genes (231): ALX3 ARGFX ARX ATF2 ATF3 ATF4 ATOH1 BARHL1 BHLHA15 BHLHE22 BHLHE40 BSX CDX1 CEBPB CEBPE CLOCK CREB1 CREB3L1 CREB3L4 CREB5 CREM CTCF CUX1 DLX1 DLX2 DLX4 DLX5 DMBX1 DRGX DUXA E2F4 E2F8 ELF1 ELF2 ELF4 ELF5 ELK3 EN1 EN2 EOMES ERG ESX1 ETV1 ETV4 ETV5 EVX1 EVX2 FEV FIGLA FLI1 FOSB FOXA2 FOXB1 FOXD2 FOXD3 FOXE1 FOXI1 FOXJ2 FOXK1 FOXK2 FOXO1 FOXO4 FOXO6 GATA2 GATA3 GATA4 GATA6 GLI3 GSC2 GSX1 GSX2 HELT HES2 HES5 HMBOX1 HMX1 HOXA10 HOXA2 HOXA9 HOXB13 HOXB5 HOXB7 HOXC10 HOXC11 HOXD10 HOXD12 HOXD13 HOXD3 HOXD4 HOXD9 HSF1 HSF2 HSF4 IRF3 IRF7 IRF8 IRX1 IRX5 ISL1 ISX JUND KLF12 KLF13 LBX2 LEF1 LMX1A LMX1B MAF MAFA MAFG MEIS2 MEIS3 MIXL1 MLX MNX1 MSX1 MSX2 MYBL1 MYBL2 MYCN MYOG NANOG NEUROG1 NFATC1 NFATC2 NFATC3 NFATC4 NFKB2 NHLH1 NKX2-3 NKX2-4 NKX6-2 NR3C2 NR4A2 OLIG2 ONECUT2 OTX1 OTX2 OVOL1 OVOL2 PAX1 PAX2 PAX5 PAX7 PDX1 PHOX2B PITX1 PITX2 PITX3 PKNOX1 PKNOX2 POU1F1 POU2F2 POU2F3 POU3F2 POU3F4 POU4F1 POU4F2 POU4F3 PROP1 PROX1 PROX2 PRRX1 RAX RFX1 RFX2 RFX3 RFX4 RFX5 RHOXF1 RUNX3 SHOX SIX6 SNAI1 SNAI2 SOHLH2 SOX10 SOX11 SOX12 SOX14 SOX18 SOX2 SOX3 SOX4 SOX7 SOX8 SOX9 SPIB SREBF1 SREBF2 SRF TBX2 TBX21 TBX3 TBX4 TBXT TCF12 TCF15 TCF4 TF TFAP2B TFAP2C TFAP4 TFCP2 TFCP2L1 TFE3 TFEB TFEC TGIF2 TGIF2LX TGIF2LY THRB TLX2 UBP1 USF2 VAX1 VAX2 VENTX VSX1 VSX2 XBP1 YBX1 YY1 ZGLP1 ZIC1 ZIC3 ZIC4 ZNF32 ZNF524 ZNF597 ZNF821

Column: NIHMS78948-supplement-Supplementary_Tables.xlsx-S6_PCA_NMF-Unnamed_2
Caption: extended DNA binding domains (eDBDs) and 46 full-length (FL) constructs (Extended Data Fig. 1h; **Supplementary Table 1**)
Genes (194): ALX3 ARGFX ARX ATF2 ATF3 ATOH1 BARHL1 BHLHA15 BHLHE22 BHLHE40 CDX1 CEBPB CEBPE CLOCK CREB1 CREB3L1 CREB3L4 CREB5 CREM CUX1 DLX1 DLX2 DLX4 DLX5 DMBX1 DRGX DUXA E2F8 ELF1 ELF2 ELF4 ELF5 ELK3 EN1 EN2 EOMES ERG ESX1 ETV1 ETV4 ETV5 EVX1 EVX2 FEV FIGLA FLI1 FOXA2 FOXB1 FOXD2 FOXD3 FOXE1 FOXI1 FOXJ2 FOXK1 FOXK2 FOXO1 FOXO4 FOXO6 GATA2 GATA3 GATA4 GATA6 GLI3 GSC2 GSX1 GSX2 HES2 HES5 HMBOX1 HMX1 HOXA10 HOXA2 HOXB13 HOXB7 HOXC10 HOXC11 HOXD10 HOXD12 HOXD3 HOXD4 HOXD9 HSF1 HSF4 IRF3 IRF8 IRX1 IRX5 ISL1 JUND LBX2 LEF1 LMX1A LMX1B MAF MAFA MAFG MEIS2 MEIS3 MIXL1 MLX MNX1 MSX1 MSX2 MYBL1 MYBL2 MYCN MYOG NANOG NFATC1 NFATC2 NFATC3 NFATC4 NFKB2 NHLH1 NKX2-3 NKX2-4 NKX6-2 NR3C2 NR4A2 OLIG2 ONECUT2 OTX1 OTX2 PAX1 PAX2 PAX7 PDX1 PHOX2B PITX1 PITX2 PITX3 PKNOX2 POU1F1 POU2F2 POU2F3 POU3F2 POU3F4 POU4F1 POU4F2 POU4F3 PROP1 PROX1 PRRX1 RAX RFX1 RFX2 RFX3 RFX4 RFX5 RUNX3 SHOX SIX6 SOHLH2 SOX10 SOX11 SOX12 SOX14 SOX18 SOX2 SOX7 SPIB SREBF1 SREBF2 SRF TBX2 TBX21 TBX3 TBX4 TBXT TCF12 TCF4 TF TFAP2B TFAP2C TFAP4 TFE3 TFEB TFEC TGIF2 TGIF2LX TGIF2LY THRB TLX2 USF2 VAX1 VAX2 VENTX VSX1 VSX2 XBP1 YBX1 ZGLP1 ZIC1 ZIC4

Column: NIHMS78948-supplement-Supplementary_Tables.xlsx-S7_PFM_models-Unnamed_2
Caption: extended DNA binding domains (eDBDs) and 46 full-length (FL) constructs (Extended Data Fig. 1h; **Supplementary Table 1**)
Genes (193): ALX3 ARGFX ARX ATF2 ATF3 ATOH1 BARHL1 BHLHA15 BHLHE22 BHLHE40 CDX1 CEBPB CEBPE CLOCK CREB1 CREB3L1 CREB3L4 CREB5 CREM CUX1 DLX1 DLX2 DLX4 DLX5 DMBX1 DRGX DUXA E2F8 ELF1 ELF2 ELF4 ELF5 ELK3 EN1 EN2 EOMES ERG ESX1 ETV1 ETV4 ETV5 EVX1 EVX2 FEV FIGLA FLI1 FOXA2 FOXB1 FOXD2 FOXD3 FOXE1 FOXI1 FOXJ2 FOXK1 FOXK2 FOXO1 FOXO4 FOXO6 GATA2 GATA3 GATA4 GATA6 GLI3 GSC2 GSX1 GSX2 HES2 HES5 HMBOX1 HMX1 HOXA10 HOXA2 HOXB13 HOXB7 HOXC10 HOXC11 HOXD10 HOXD12 HOXD3 HOXD4 HOXD9 HSF1 HSF4 IRF3 IRF8 IRX1 IRX5 ISL1 JUND LBX2 LEF1 LMX1A LMX1B MAF MAFA MAFG MEIS2 MEIS3 MIXL1 MLX MNX1 MSX1 MSX2 MYBL1 MYBL2 MYCN MYOG NANOG NFATC1 NFATC2 NFATC3 NFATC4 NFKB2 NHLH1 NKX2-3 NKX2-4 NKX6-2 NR3C2 NR4A2 OLIG2 ONECUT2 OTX1 OTX2 PAX1 PAX2 PAX7 PDX1 PHOX2B PITX1 PITX2 PITX3 PKNOX2 POU1F1 POU2F2 POU2F3 POU3F2 POU3F4 POU4F1 POU4F2 POU4F3 PROP1 PROX1 PRRX1 RAX RFX1 RFX2 RFX3 RFX4 RFX5 RUNX3 SHOX SIX6 SOHLH2 SOX10 SOX11 SOX12 SOX14 SOX18 SOX2 SOX7 SPIB SREBF1 SREBF2 SRF TBX2 TBX21 TBX3 TBX4 TBXT TCF12 TCF4 TFAP2B TFAP2C TFAP4 TFE3 TFEB TFEC TGIF2 TGIF2LX TGIF2LY THRB TLX2 USF2 VAX1 VAX2 VENTX VSX1 VSX2 XBP1 YBX1 ZGLP1 ZIC1 ZIC4
